Gene lists read by software from the paper's tables and supplementary files (Rummagene). Names were converted to human gene symbols, whatever the organism studied; row order is not kept.

Genes (940): ABCA8, ABI3, ABLIM1, ACKR1, ACKR3, ACOX2, ACSL1, ACY3, ADGRA1, ADH1B, ADH1C, ADHFE1, ADIRF, ADORA3, ADRA2A, ADRB1, ADRB2, AGFG2, AGR2, AGR3, AGT, AIF1, AK1, ALCAM, ALDH1A1, ALDH1A3, ALDH1L1, ALDH1L2, ALOX5, ALOX5AP, AMPD1, AMTN, AMY1A, AMY1B, AMY1C, AMY2A, ANG, ANGPT1, ANGPTL1, ANKRD55, ANXA1, AOC3, AP5B1, APBB1IP, APOL1, APOL3, AQP12A, AQP12B, AQP3, AQP5, AQP7, ARFGEF3, ARHGAP9, ARL4A, ARL4D, ARRDC2, ASB2, ASCL2, ASCL3, ASPHD1, ASRGL1, ATF3, ATP1B1, ATP2A3, ATP2B2, ATP6V0A4, ATP6V1C2, AVPR2, AZGP1, B2M, B3GNT3, B3GNT6, B3GNT7, BACE2, BATF, BATF2, BCAN, BCAS1, BCHE, BDKRB2, BEX5, BIK, BIRC3, BLM, BMP3, BMP4, BPIFA1, BPIFA2, BPIFB1, BPIFB2, BPIFB4, BPIFB6, BSND, BST2, C11orf52, C14orf180, C16orf54, C16orf89, C19orf38, C1QA, C1QB, C1QC, C1QTNF3, C1orf115, C1orf162, C3, C3AR1, C3orf70, C4A, C4B, C7, C9orf152, CA12, CA4, CA6, CADM3, CADPS2, CAMK2N1, CAMKK1, CAMP, CAPN9, CARD16, CAVIN2, CBR3, CCDC160, CCDC68, CCDC80, CCL14, CCL17, CCL18, CCL19, CCL2, CCL21, CCL28, CCL3, CCL4, CCL4L2, CCL5, CCL8, CCN5, CCNI2, CCNO, CCR2, CCR6, CCR7, CCRL2, CD14, CD19, CD1C, CD1D, CD1E, CD2, CD247, CD27, CD34, CD3D, CD40, CD40LG, CD48, CD5, CD52, CD53, CD55, CD68, CD69, CD7, CD74, CD79A, CD79B, CD84, CD86, CD8A, CD8B, CDH19, CEACAM21, CEACAM5, CEACAM6, CES1, CFB, CFD, CFH, CHAD, CHGB, CHI3L2, CHRDL1, CHRM1, CIB1, CIDEA, CIDEC, CIMAP1B, CITED2, CKMT1A, CKMT1B, CKMT2, CLCNKA, CLCNKB, CLDN1, CLDN10, CLDN22, CLDN5, CLDND2, CLEC10A, CLEC2B, CLGN, CLIC6, CLPSL2, CLU, CMA1, CNR1, CORO1A, CPA3, CPEB3, CPEB4, CPLX3, CPPED1, CPT1A, CPTP, CPVL, CRACR2A, CRIP1, CRISP2, CRISP3, CRYL1, CRYM, CSF2RB, CSF3, CSN2, CSN3, CST1, CST2, CST4, CST5, CST6, CST7, CTSC, CTSG, CTSL, CTSS, CXCL1, CXCL12, CXCL17, CXCL2, CXCL3, CXCL6, CXCL8, CXCL9, CXCR3, CXXC5, CYB561D2, CYBB, CYP21A2, CYSTM1, CYTIP, DAPL1, DAPP1, DDIT4L, DEFB1, DEGS2, DEPTOR, DERL3, DHRS2, DHRS9, DLK1, DMBT1, DMRTA1, DNAJC1, DNAJC3, DNASE2B, DNER, DOCK11, DOK2, DPEP1, DPP4, DPP7, DPT, DUSP1, DUSP26, DUSP5, EAF2, ECSCR, EFEMP1, EGFL7, EIF4EBP1, ELAPOR1, ELL2, ENPP4, ENTPD3, ENTPD8, EOMES, EPSTI1, ERN2, ERO1A, ESRRG, ETNPPL, ETV1, EVI2B, F10, F5, FA2H, FAAH2, FABP3, FABP4, FAM107A, FAM107B, FAM171B, FAM174B, FAM20A, FAM20C, FAM3B, FAM3D, FAM43A, FBP1, FCER1A, FCER1G, FCGBP, FCGR1A, FCGR2B, FCMR, FCN1, FCN2, FCRLA, FDCSP, FERMT3, FGF10, FGF12, FGGY, FGL2, FGR, FICD, FIGN, FKBP11, FKBP5, FLT3, FMO1, FNDC5, FOLR2, FOS, FOXA3, FOXI1, FOXQ1, FPR3, FUOM, FURIN, FUT2, FUT3, FUT6, FXYD1, FXYD2, FXYD4, FXYD6-FXYD2, FYB1, G0S2, GABARAPL1, GALE, GALM, GALNT12, GALNT4, GALNT5, GALNT6, GAP43, GAPT, GATA2, GATA3, GBP2, GFRA1, GFRA3, GGT6, GGTA1, GIMAP4, GIMAP5, GIMAP6, GIMAP7, GJB1, GLRX, GMDS, GNA14, GNG11, GNMT, GOLM1, GPC3, GPD1, GPNMB, GPR146, GPR15, GPR160, GPR171, GPR183, GPR65, GPRC5D, GPT, GPX3, GREM2, GSTA1, GSTM5, GZMA, GZMB, GZMH, GZMK, GZMM, HBA1, HBA2, HBB, HBEGF, HCLS1, HCST, HDC, HEPACAM2, HERPUD1, HHATL, HHEX, HID1, HLA-B, HLA-DMA, HLA-DMB, HLA-DPA1, HLA-DQA1, HLA-DQB1, HLA-DRB1, HLA-E, HM13, HMGCS2, HOPX, HPGDS, HPN, HS3ST3B1, HSD11B2, HSD17B11, HSPA12B, HSPA6, HSPB8, HTN1, HTN3, ICAM3, ICOS, IFI27, IFI35, IFI6, IFIT1, IFIT3, IGF1, IGF2BP2, IGFBP6, IGL, IGLL1, IGLL5, IL10RA, IL15, IL15RA, IL18RAP, IL19, IL2RG, IL32, IL6, IL6ST, INMT, INPP5J, IQGAP2, IRAK3, IRF4, IRF8, ISG15, ISL2, ITGA4, ITGB7, ITLN1, ITPKA, JAK3, JAML, JCHAIN, JPH2, KAZALD1, KCNA3, KCNQ1, KCTD12, KDELR3, KLF4, KLHDC7A, KLK1, KLK11, KLK12, KLK15, KLK3, KLRB1, KRT13, KRT18, KRT35, LBH, LCK, LCN10, LCN2, LCN6, LCP2, LDB2, LDHD, LDLRAD1, LGALS2, LGALS3, LGI4, LIFR, LILRB2, LIMCH1, LIME1, LIPH, LMAN1L, LMO2, LMOD3, LOC102723407, LOC102724971, LPAR1, LPO, LRATD2, LRCOL1, LRG1, LRRC26, LRRC31, LRRC70, LRRTM1, LST1, LTB, LTF, LTK, LY86, LY9, LY96, LYZ, MAB21L1, MAN1A1, MANSC1, MAOA, MAOB, MAPK13, ME3, MEIS1, MEIS2, MELTF, METRN, MFNG, MFSD6L, MGLL, MGST2, MISP3, MKNK2, MLKL, MLPH, MMP10, MMP28, MNDA, MOGAT2, MOXD1, MPEG1, MPO, MPP1, MRAP2, MRGPRF, MS4A1, MS4A6A, MS4A7, MS4A8, MSC, MSMB, MT3, MUC1, MUC15, MUC16, MUC19, MUC4, MUC5B, MUC7, MUCL1, MYBPC1, MYMX, MYO1G, MYOC, MYRFL, MYRIP, MZB1, NANS, NCF2, NCF4, NCOR2, NDRG2, NEURL3, NFATC2, NHERF1, NIBAN1, NKG7, NKX2-6, NKX3-1, NOSTRIN, NPDC1, NRIP2, NUCB2, NUDT8, NXF3, NXPE2, NXPE4, NXPH3, OAS1, ODAM, OGDHL, OPRPN, OR10G3, OVOL1, P2RX1, P2RX5, PAIP2B, PALMD, PAPSS2, PARM1, PAX9, PCDH1, PCDH20, PCED1B, PCP4, PCSK2, PDE3B, PDE4A, PDE8B, PDK4, PDZK1IP1, PEBP4, PECAM1, PGAP6, PHLDA1, PI16, PIGR, PIK3AP1, PIK3IP1, PIM2, PIP, PIP4K2A, PITPNC1, PITX1, PKDCC, PKP2, PLA2G2A, PLAAT4, PLAC8, PLAC9, PLCB4, PLEK, PLIN1, PLIN2, PLIN4, PLIN5, PLPP3, PLPP5, PLTP, PNOC, POLD4, PON3, PPP1R1B, PPP1R36, PPP1R9A, PRB1, PRB2, PRB3, PRB4, PRF1, PRH1, PRH2, PRKACB, PRR15, PRR27, PRR4, PRRX1, PRSS16, PRSS23, PRUNE2, PSMB8, PSMB9, PTCRA, PTF1A, PTGDS, PTGER3, PTK6, PTPRCAP, PTPRN2, PVALB, PYHIN1, RAB17, RAB27B, RAB33A, RAB3D, RAC2, RAI2, RAMP3, RAP1GAP, RARRES1, RASD1, RASSF5, RBM47, RBP5, RCAN2, REEP6, RERGL, RGCC, RGL4, RGS1, RGS2, RHCE, RHCG, RHOU, RILP, RIMBP3C, RIPK3, RNASE6, RNASE8, RNF128, RNF150, RORC, RPRM, RRAGD, RSPO3, RTN1, S100A1, S100A4, S100A8, S100A9, S1PR4, SAA1, SAA2, SAA2-SAA4, SAA4, SAMD9, SAMSN1, SASH3, SCAP, SCARA5, SCGB2A1, SCGB3A1, SCN7A, SDCBP2, SDR16C5, SEC11C, SECTM1, SEL1L3, SELPLG, SEMA3G, SERINC2, SERP1, SERPINA1, SERPINA5, SERPINB1, SERPINI1, SGPP1, SH2D1A, SH2D4A, SH3BGRL2, SH3BP4, SH3BP5, SHISA4, SIGIRR, SIGLEC5, SIT1, SIX1, SIX2, SKAP1, SKAP2, SLA, SLAMF1, SLAMF7, SLAMF8, SLC10A4, SLC12A2, SLC13A2, SLC13A5, SLC16A14, SLC17A5, SLC1A5, SLC20A2, SLC22A3, SLC26A9, SLC2A12, SLC2A4, SLC31A2, SLC35F2, SLC37A2, SLC38A5, SLC39A8, SLC41A2, SLC43A1, SLC5A5, SLC60A1, SLC7A2, SLC7A7, SLC9A1, SLC9A2, SLCO4A1, SLPI, SMAD9, SMAP2, SMCO4, SMIM1, SMIM2, SMIM22, SMIM5, SMR3A, SMR3B, SNAI3, SNCA, SNTA1, SNTB1, SOAT1, SOCS3, SOD2, SOWAHA, SOX2, SPAG4, SPATA4, SPATS2L, SPCS3, SPDEF, SPI1, SPINK2, SPNS2, SPP1, SPR, SPTSSB, SPX, SQOR, SRPRB, SRPX, SSR4, ST6GAL1, ST6GALNAC1, STAP1, STATH, STEAP4, STK39, STX11, STX19, SYBU, SYK, SYNGR2, SYT13, SYT7, SYTL4, SYTL5, TAC1, TAS1R3, TBC1D10C, TC2N, TCEA3, TCEAL6, TCIM, TCIRG1, TCN1, TECPR1, TENT5A, TENT5C, TESC, TFAP2B, TFF1, TFF3, TFPI2, TGFBR2, THEMIS2, THRSP, TICAM2, TIMP4, TIPE2, TLR3, TLR4, TM6SF1, TM7SF2, TMC5, TMED3, TMEM125, TMEM171, TMEM178A, TMEM210, TMEM213, TMEM273, TMEM37, TMEM52, TMEM61, TMEM71, TMEM88, TMPRSS11E, TNFAIP2, TNFAIP3, TNFRSF11A, TNFRSF17, TNFRSF18, TNFRSF1B, TNFSF10, TNFSF13, TNFSF15, TOX3, TPD52L1, TPPP, TPSAB1, TPSB2, TPSD1, TREM2, TREX1, TRPV2, TRPV6, TSC22D3, TSPAN1, TSPAN12, TSPAN13, TSPAN15, TSPAN32, TSPAN5, TSPAN7, TSPAN8, TUBA4A, TXNDC5, TYROBP, UBXN10, UCP2, UGT2B28, UPK3A, UTS2, VEGFC, VIP, VMO1, VOPP1, VPREB3, VSIG10L, VSIG2, VSIG4, VSIR, VSTM2L, WDFY4, WFDC2, WIF1, WNT4, WNT5A, WWC1, XBP1, XCL2, ZAP70, ZBTB16, ZCCHC2, ZG16B, ZNF467, ZNF683
Column: 12935_2024_3230_MOESM2_ESM.xlsx-Downregulated_genes_in_tumor-gene_name

Paper: PMC10829235
